Paper: PMC9521424
Gene lists read by software from the paper's tables and supplementary files (Rummagene). Names were converted to human gene symbols, whatever the organism studied; row order is not kept.

Column: fphys-13-990691.nxml--Host_gene; Table5.XLSX-Sheet1-Host_Gene
Caption: was used as a referencr gene for miRNA. The primer information is listed in **Table 1**  Information on RT-qPCR primers and amplification product sizes of DE circRNAsDGKBRAP1BRHOBTB3GKAP1REV3LLRBATEKT3FGFR2—
Genes (8): DGKB FGFR2 GKAP1 LRBA RAP1B REV3L RHOBTB3 TEKT3

Column: Table4.XLSX-Sheet4_Target_genes-gene_name
Caption: Click here for additional data file
Genes (1576): AAMP AARS2 ABCA1 ABCA13 ABCA4 ABCA6 ABCC8 ABCD1 ABCD2 ABCD4 ABL1 ACAA1 ACACA ACACB ACOX1 ACSL1 ACVRL1 ADAM15 ADAM33 ADAMTS10 ADAMTS13 ADAMTS16 ADAMTS17 ADAR ADAT1 ADCK1 ADCK5 ADD3 ADGRA1 ADGRB3 ADGRF3 ADGRG5 ADGRG6 ADGRL1 ADNP ADRA2B ADSS1 AEBP1 AFAP1 AFF4 AFG2B AGER AGFG1 AGFG2 AGPAT3 AGRN AHDC1 AHNAK AHNAK2 AKAP11 AKAP12 AKAP4 AKAP6 AKAP9 AKT2 AKT3 ALAD ALDH16A1 ALDH1A2 ALG3 ALMS1 ALPK3 ALS2CL AMBRA1 AMDHD2 AMER1 AMH AMIGO1 AMOTL2 AMT ANK2 ANK3 ANKIB1 ANKRD11 ANKRD13C ANKRD13D ANKRD17 ANKRD28 ANKRD29 ANKRD31 ANKRD34A ANKRD45 ANKRD66 ANO8 ANO9 ANXA7 AOC1 AP1G2 AP4M1 AP5S1 AP5Z1 APBA1 APBB1 APC APH1A APOBR ARFGEF3 ARHGAP1 ARHGAP12 ARHGAP22 ARHGAP27 ARHGAP30 ARHGAP4 ARHGAP5 ARHGAP6 ARHGEF11 ARHGEF17 ARHGEF19 ARHGEF25 ARHGEF26 ARHGEF28 ARHGEF3 ARHGEF7 ARID1A ARID2 ARID5A ARIH2 ARL5B ARMC5 ARMCX4 ARMCX5 ARNT ARRB2 ARTN ASAP3 ASB1 ASB2 ASB6 ASH1L ASIC4 ASPN ASXL1 ATAD2B ATE1 ATG13 ATG16L1 ATG16L2 ATG2A ATG4B ATN1 ATP2B1 ATP5F1B ATP6V0E2 ATP7B ATP8B3 ATPAF1 ATXN1L ATXN7 ATXN7L3 AUTS2 AXL B3GAT3 B4GALT7 BABAM1 BACE1 BAX BBS1 BCL2L1 BCL7C BCO2 BCORL1 BET1L BGN BICD2 BICRAL BLTP1 BMP2K BMPR1B BNC2 BOP1 BRAF BRAT1 BRD10 BRD2 BROX BRWD1 BSDC1 BTBD8 C2CD2L CA12 CABLES1 CACHD1 CACNA1B CACNA1D CACNA2D2 CACNB4 CAD CALCOCO1 CAMK1D CAMKMT CAMSAP1 CAND1 CAPN15 CAPN5 CAPRIN2 CARD9 CASKIN2 CASP8 CASTOR2 CATSPER4 CBX7 CC2D2A CCDC102A CCDC138 CCDC141 CCDC170 CCDC180 CCDC184 CCDC187 CCDC40 CCDC69 CCDC88B CCDC9 CCN5 CCR5 CD247 CD34 CD44 CDAN1 CDC14A CDC34 CDC40 CDC42EP2 CDH5 CDK10 CDK12 CDK13 CDK5RAP2 CDON CDYL CDYL2 CELF1 CELSR3 CEP112 CEP162 CEP164 CEP250 CEP290 CEP350 CEP68 CEP72 CEP97 CERK CERT1 CFAP44 CFAP46 CFAP54 CFAP58 CFAP69 CFAP92 CHD8 CHD9 CHFR CHKA CHRD CHRNB1 CHST12 CHST3 CILP CISH CLASRP CLCC1 CLCF1 CLCN6 CLCN7 CLIP1 CLIP4 CLN6 CLOCK CNGA3 CNNM2 CNOT1 CNOT12 CNTD1 CNTLN CNTNAP1 COL12A1 COL15A1 COL16A1 COL18A1 COL19A1 COL22A1 COL4A3 COL5A2 COL6A6 COL8A1 COL9A3 COMMD5 CPAMD8 CPNE1 CPSF2 CPSF6 CPT1A CRACDL CRAMP1 CREB1 CREB5 CREBRF CREBZF CRNKL1 CROCC2 CRTC1 CRTC3 CRY2 CSDE1 CSNK1A1 CSPG4 CSTF1 CTDSP1 CTNNBIP1 CTNND1 CUL7 CUL9 CUX1 CUX2 CXCR5 CXXC5 CYFIP2 CYLD CYSRT1 CYTH3 DAB2IP DAGLA DAP3 DCAF8 DCBLD1 DCHS1 DCUN1D3 DDB2 DDIAS DDR1 DDX51 DDX52 DECR2 DENND11 DENND1A DENND1C DENND2A DENND4A DENND6B DEPDC5 DEPTOR DES DESI1 DGAT1 DGKB DGKE DGKH DGKZ DHCR24 DHRS7 DHRSX DHX30 DHX36 DISC1 DLC1 DLG4 DLL1 DLL4 DMD DMPK DMRT3 DMXL1 DNAAF3 DNAH10 DNAH11 DNAH12 DNAH5 DNAH6 DNAH9 DNAI3 DNAJB2 DNAJB6 DNAJC16 DNAJC27 DNAJC5 DNAL1 DNHD1 DNMT1 DNMT3A DOCK10 DOCK2 DOCK9 DOK1 DOK4 DOLPP1 DOP1A DOT1L DPH1 DPP9 DPT DPYSL3 DRC11 DST DTNA DTX4 DUS3L DUSP15 DYNC2H1 DYNLT4 E4F1 ECPAS EDAR EDARADD EDEM3 EEF1AKMT1 EFCAB6 EFNA1 EFNA3 EFNB1 EGFL7 EGFR EGR3 EHBP1L1 EHD2 EHMT2 EIF4E2 ELF2 ELL2 ELL3 ELN EME1 EME2 EMID1 EML5 ENAM ENDOV ENKD1 ENKUR ENO4 ENTPD7 EPB41 EPB41L2 EPG5 EPHA2 EPHA7 EPHB4 EPS15L1 ERAP1 ERBB2 ERBB4 ESRRA ESS2 EVPL EXOC2 EXOSC10 EXPH5 FAAP100 FAM124A FAM13A FAM193A FAM193B FAM217B FAM3A FAM53B FAM81B FASTKD4 FAT2 FAT4 FBN1 FBXL19 FBXL20 FBXL3 FBXL6 FBXO21 FBXO30 FBXO42 FBXO45 FBXO46 FBXW11 FBXW4 FBXW5 FCHSD1 FES FGF9 FGFR2 FHIP2B FHL2 FIGN FITM1 FIZ1 FLII FLNA FLNB FLNC FLT1 FLT3LG FLT4 FLYWCH1 FN1 FN3K FNBP1 FNBP1L FNDC1 FNDC3A FNDC4 FNIP2 FOXJ2 FOXJ3 FOXP4 FRMD3 FRMD5 FRMD6 FRMPD4 FRY FRYL FTSJ1 FUCA2 FURIN G6PC3 GALNT16 GALNT7 GAPVD1 GARRE1 GATA2 GATA6 GATAD2A GBGT1 GCN1 GCNA GCNT1 GDA GFRA1 GGCX GIGYF1 GIMD1 GIT1 GIT2 GJA10 GLI2 GLP2R GLS GNAT2 GNB3 GNGT2 GOLGA1 GOLGA3 GOLGA4 GON4L GPANK1 GPAT2 GPATCH2 GPBP1 GPR146 GPR83 GPR87 GPRASP1 GPRC5C GPT GPT2 GRB7 GRHL2 GRIA4 GRID2IP GRIK4 GRK5 GRTP1 GSDMD GSK3B GSTZ1 GTF2E2 GTPBP1 GUCD1 GUCY1A1 GZF1 H6PD HACL2 HAUS7 HDAC11 HDAC5 HDAC9 HECTD1 HECTD3 HECW2 HELQ HERC1 HERPUD2 HES4 HGFAC HGS HIP1 HIP1R HIVEP2 HIVEP3 HLTF HMGXB3 HMOX2 HNRNPDL HNRNPH3 HNRNPU HOOK2 HOXB6 HOXC8 HPS1 HPS6 HR HS3ST2 HS6ST1 HSD11B1L HSF4 HSPA4L HSPG2 HTRA3 HYAL3 HYCC2 IFFO1 IFT172 IGDCC4 IGF1 IGHMBP2 IGSF8 IGSF9 IKBKB IKBKE IL17RA IL17RE IL1R1 IL4R IL9R ILDR1 ILF3 ING4 INO80E INPP5B INPP5E INPP5K INSR INTS1 INTS4 INTS5 INVS IP6K1 IPCEF1 IQSEC1 IRF2BP1 IRF2BPL IRF3 ITCH ITGA2B ITGB6 ITGBL1 ITPKB ITPR1 ITPRID2 ITSN1 ITSN2 JADE2 JAG1 JAKMIP3 JARID2 JCAD JMJD1C JMJD4 JMY JPH3 KANK2 KANK3 KANSL1 KANSL1L KAT6A KAT6B KBTBD4 KCNA6 KCNC4 KCNG1 KCNJ3 KCNK4 KCNK6 KCNMA1 KCNMB1 KCTD10 KCTD19 KCTD2 KCTD5 KDM5A KDM6A KEAP1 KHK KIAA0513 KIAA0586 KIAA0753 KIAA0825 KIAA1191 KIAA1217 KIAA1328 KIAA1614 KIAA1671 KIAA1755 KIF1A KIF1C KIF21A KIF7 KLB KLF16 KLHDC3 KLHDC4 KLHL25 KLHL33 KLHL5 KLHL6 KLRG2 KMT2A KMT2B KMT2C KMT5C KYAT1 LAMC3 LAMTOR1 LARP1 LARS2 LAT2 LCP1 LCP2 LDHD LDLRAD1 LDLRAP1 LGALS3BP LIMK2 LMBR1L LMO7 LMTK2 LMTK3 LNX1 LPAR2 LPIN3 LRBA LRIG2 LRP1 LRP1B LRP2 LRP5 LRP6 LRRC47 LRRC56 LRRC75A LRRFIP1 LRRK1 LRRK2 LRRN4CL LSP1 LTBP2 LTBP3 LTN1 LVRN LYPD1 LYST LZTS2 LZTS3 M6PR MAD1L1 MAFG MALT1 MAP2K7 MAP3K1 MAP3K10 MAP3K19 MAP4 MAP4K2 MAP7D1 MAPK12 MAPK15 MAPK7 MAPKAPK3 MAPKBP1 MARK3 MASP2 MAST1 MAU2 MBD1 MBD5 MCC MCF2L2 MCL1 MCM8 MCRIP1 MCTP2 MDC1 MECP2 MED13 MED13L MED24 MED26 MED30 MEF2B MEF2D MEGF8 MEPCE MERTK METRNL MFN2 MFSD11 MFSD2B MGA MGAT1 MIA3 MIB2 MICALL2 MIDEAS MIMS1 MINDY1 MINK1 MIPOL1 MKRN3 MLKL MMP24 MN1 MNT MORC2 MORC3 MPDZ MPHOSPH9 MPND MPP2 MPP3 MPPED1 MPRIP MRGPRF MROH1 MRPL45 MRPS35 MSANTD1 MSS51 MTDH MTHFR MTMR1 MTMR10 MTMR2 MTMR3 MTSS2 MTURN MTUS1 MVB12B MYCBP2 MYH14 MYL9 MYLIP MYLK3 MYO18A MYO1C MYO9A MYOCD MYORG N4BP2L2 NAALADL1 NAALADL2 NADK NAPRT NAV1 NCAPH2 NCKAP5 NCKAP5L NCOA2 NCOA5 NCOR1 NCOR2 NDST1 NDST2 NDUFV1 NECTIN1 NEDD4L NEIL1 NEK10 NEK11 NEK8 NELFB NF1 NF2 NFKBID NFKBIE NHERF2 NIBAN2 NID1 NID2 NINL NKD1 NOD1 NR3C2 NRAP NRP2 NRROS NSD1 NTN4 NTNG1 NTRK2 NTRK3 NUDCD3 NUDT6 NUMA1 NUMBL NVL NXPH4 OBSCN OBSL1 OCRL ODAD2 OLFML1 OPHN1 OPLAH OSBPL3 OSBPL5 OSBPL7 OTOGL OTOP3 OTUD5 OXSR1 P2RY2 P2RY8 PABPC1L PACSIN3 PALM PALM3 PANK1 PAOX PAPLN PAQR6 PARD3 PARD3B PARP6 PASK PATJ PATZ1 PBLD PBX1 PCDH7 PCED1A PCED1B PCF11 PCGF2 PDCD1 PDE2A PDLIM3 PDLIM5 PDLIM7 PDP1 PEAR1 PECAM1 PEG3 PELI1 PELI3 PER1 PER3 PEX14 PEX5 PGGHG PGM2L1 PHACTR2 PHC1 PHETA1 PHF1 PHF14 PHIP PHLDB3 PI4K2A PIAS2 PIGH PIGL PIGO PIGQ PIP4K2B PIP5K1B PITPNC1 PITPNM2 PITRM1 PKD1 PKD1L2 PKD2L1 PKHD1 PKIB PKN2 PKP4 PLBD1 PLCB4 PLCG1 PLEKHG5 PLEKHG6 PLEKHH3 PLEKHM2 PLEKHO2 PLPP3 PLPP7 PLXNA3 PLXNA4 PLXNB1 PLXNC1 PMS1 PNKP PNPLA7 PODN POLQ POLR2I POMK POMT1 POSTN PPARGC1B PPM1F PPM1K PPOX PPP1R12B PPP1R12C PPP1R13B PPP1R16A PPP2R3A PPP2R5B PPP3CC PPP6R1 PPP6R2 PPT2 PREX2 PRICKLE2 PRKAG2 PRKCB PRKCE PRMT9 PROB1 PROCA1 PROZ PRPF40B PRPS2 PRR29 PRR5L PRRC2B PRRC2C PRRG3 PRRT2 PRUNE2 PSD PSD3 PSKH1 PSMD3 PTCH1 PTGES2 PTPN14 PTPN4 PTPRG PUS1 PWWP2A PWWP2B PXDN PXN PYGO2 QKI RAB11FIP5 RAB3IL1 RAB44 RAB5B RABGAP1L RAC3 RAET1E RAF1 RALGAPB RALGPS2 RAPGEF4 RAPGEF6 RARB RARG RASA1 RASA2 RASA3 RASGEF1C RASGRF2 RASGRP3 RASL12 RASSF1 RAVER1 RBFA RBM25 RBM26 RBM33 RBM41 RBMS2 RBMS3 RBPMS RELCH RELL2 RELN REPIN1 REPS1 RERE REV1 RGL2 RGS16 RGS19 RGS22 RGS6 RGS9 RHBDD2 RHBDF1 RHOBTB3 RHPN2 RICTOR RILPL1 RIMS2 RIN2 RIN3 RIPOR1 RIPOR3 RNF121 RNF144B RNF152 RNF170 RNF175 RNF215 RNF216 RNF220 RNF38 RNF41 RNF43 RNF6 ROR1 RPE RPH3A RPH3AL RPL13A RPS6KA5 RRP1 RRP8 RSAD1 RSF1 RTF1 RTKN RTL5 RTN4RL1 RTTN RUFY1 RUFY3 RUSC1 RWDD2B RXRB RYR2 RYR3 SACK1H SAMD12 SANBR SAP30L SAPCD1 SARDH SASH1 SBF2 SBNO1 SBNO2 SCAF1 SCAF8 SCAMP2 SCN2B SCN4B SDCCAG8 SDR39U1 SEC16A SEC31B SECISBP2 SECISBP2L SEMA3B SEMA4F SENP2 SENP7 SERTAD3 SETBP1 SETD2 SETDB1 SFI1 SGTA SH2B1 SH3BP4 SH3BP5L SH3D19 SH3TC1 SHBG SHC1 SHC2 SHF SHISAL1 SHKBP1 SHPRH SHROOM1 SHROOM3 SIAH1 SIN3A SIPA1L1 SIPA1L3 SIRT5 SLC14A1 SLC17A5 SLC22A17 SLC25A20 SLC25A26 SLC25A29 SLC25A42 SLC26A6 SLC27A1 SLC29A3 SLC33A2 SLC34A3 SLC43A1 SLC44A2 SLC45A1 SLC45A4 SLC4A10 SLC4A2 SLC4A7 SLC52A2 SLC60A2 SLC6A4 SLC6A6 SLC8A3 SLC8B1 SLIT2 SLX1A SLX4 SMAD1 SMARCA2 SMARCA4 SMARCA5 SMARCAD1 SMARCD2 SMCR8 SMG1 SMG5 SMG9 SMIM3 SMTN SMURF2 SNAPC4 SNED1 SNN SNPH SNTB2 SNX15 SNX19 SNX21 SNX33 SNX8 SORBS1 SORBS3 SORCS2 SOX10 SOX6 SPART SPAST SPATA2L SPDYA SPEF1 SPEG SPEM1 SPEN SPICE1 SPIN1 SPINT1 SPOCK2 SPOPL SPSB2 SPTB SPTBN1 SPTBN5 SPX SQSTM1 SRF SRPK3 SRRT SSBP2 SSPN SSTR1 ST3GAL2 ST3GAL4 ST6GALNAC4 STARD3NL STARD8 STARD9 STAT3 STIM2 STK10 STON1 STRADA STRN4 STX16 SUN2 SUV39H1 SVEP1 SYNCRIP SYNE1 SYNE3 SYNGAP1 SYNJ1 SYNJ2 SYNM SYNRG SYTL1 SZRD1 SZT2 TAB1 TAF1C TAL1 TANC1 TANC2 TAS1R3 TBC1D10B TBC1D13 TBC1D17 TBC1D2 TBC1D24 TBC1D5 TBKBP1 TBX2 TCEA2 TCF23 TCF25 TCF3 TCP11L1 TDRD10 TEAD3 TECPR2 TEP1 TESK1 TESK2 TEX15 TFDP1 TGDS TGFBR3 TH THAP3 THAP4 THBD THNSL1 THRA TIA1 TIGD4 TIMELESS TIMP2 TJAP1 TJP1 TK2 TLE2 TLE3 TLN2 TMEM102 TMEM108 TMEM109 TMEM116 TMEM120B TMEM143 TMEM14A TMEM171 TMEM175 TMEM177 TMEM178B TMEM179 TMEM187 TMEM198 TMEM201 TMEM210 TMEM240 TMEM44 TMEM86A TMEM86B TMEM8B TMEM98 TMF1 TMIGD2 TMTC3 TNFAIP2 TNFRSF18 TNFRSF19 TNFRSF25 TNFSF12 TNK2 TNKS TNPO2 TNPO3 TNR TNRC18 TNRC6B TNS2 TNS3 TNXB TOB1 TOB2 TOPBP1 TP53BP1 TPCN1 TPP2 TPR TRADD TRAFD1 TRAPPC12 TRIM11 TRIM16 TRIM26 TRIM27 TRIM28 TRIM68 TRIP4 TRPC3 TRPM3 TRPM7 TRPS1 TRPV5 TRUB1 TSC1 TSC2 TSC22D1 TSC22D4 TSEN54 TSGA10IP TSHZ2 TSNARE1 TSPAN17 TSPAN32 TSPAN4 TSPAN9 TSPOAP1 TTC14 TTC17 TTC21A TTC3 TTC38 TTC7A TTI1 TTLL11 TTLL6 TTN TTPAL TUSC2 TUT7 TXNRD2 TXNRD3 TYK2 UBAC1 UBALD2 UBAP1 UBAP2 UBE2D4 UBE2O UBE2S UBE2Z UBQLN1 UBR1 UBR2 UBR5 UCK1 UFSP1 UGP2 ULK2 ULK4 UNC119B UNC13A UNC13C UNC13D UNK UNKL UPK1B UPRT USF2 USH1G USP1 USP13 USP19 USP24 USP34 USP49 USP54 USP9X UTRN VCL VEGFA VEZF1 VGLL4 VNN1 VPS13B VPS13C VPS13D VPS18 VPS26B VPS39 VPS50 VSIG10 VWA8 VWC2 VWCE WASHC4 WBP11 WDFY4 WDR19 WDR27 WDR44 WDR46 WDR49 WDR81 WDR90 WDR91 WDR97 WFIKKN2 WNK3 WNK4 WNT11 WWP1 XPC XPO4 XPR1 XRCC1 YAP1 YEATS2 YPEL1 YY1AP1 ZAR1 ZBTB20 ZBTB22 ZBTB25 ZBTB3 ZBTB4 ZBTB47 ZBTB7B ZC3H13 ZC3H15 ZC3H18 ZC3H4 ZC3H7B ZCCHC24 ZFAT ZFHX2 ZFHX4 ZFP41 ZFP90 ZFR2 ZFYVE16 ZFYVE28 ZMIZ2 ZMYND8 ZNF10 ZNF143 ZNF148 ZNF174 ZNF18 ZNF185 ZNF219 ZNF23 ZNF260 ZNF282 ZNF316 ZNF318 ZNF362 ZNF382 ZNF384 ZNF385A ZNF385C ZNF394 ZNF395 ZNF398 ZNF408 ZNF410 ZNF438 ZNF446 ZNF48 ZNF483 ZNF500 ZNF511 ZNF518A ZNF567 ZNF598 ZNF605 ZNF608 ZNF609 ZNF618 ZNF628 ZNF644 ZNF646 ZNF652 ZNF687 ZNF703 ZNF704 ZNF740 ZNF746 ZNF76 ZNF827 ZNF862 ZNRF2 ZSCAN25 ZXDC
